Paper: PMC10700602
Gene lists read by software from the paper's tables and supplementary files (Rummagene). Names were converted to human gene symbols, whatever the organism studied; row order is not kept.

Column: 41419_2023_6286_MOESM10_ESM.docx-0-Genes
Caption: LIMCH1, SDC2, SMARCA5, and TPP2 was significantly associated with poorer OS (Fig. S4, Table S**3**)  Table S1-5
Genes (20): ADRB2, DPYSL2, FERMT1, GAPDH, IL1RAPL1, IL7R, IRS1, KCNJ2, LIMCH1, LRP8, ODAPH, PIK3R1, PRDM1, RB1, SDC2, SMARCA5, SOX2, TAFA2, TP63, TPP2

Column: 41419_2023_6286_MOESM10_ESM.docx-3-Gene; 41419_2023_6286_MOESM10_ESM.docx-3-Ensembl_ID
Caption: LIMCH1, SDC2, SMARCA5, and TPP2 was significantly associated with poorer OS (Fig. S4, Table S**3**)  Table S1-5
Genes (6): ADRB2, DPYSL2, IL7R, LIMCH1, PIK3R1, SOX2
